Gene lists read by software from the paper's tables and supplementary files (Rummagene). Names were converted to human gene symbols, whatever the organism studied; row order is not kept.

Genes (5): HLA-A, HLA-B, HLA-C, HLA-DQB1, HLA-DRB1
Column: 12859_2017_1671_MOESM4_ESM.xlsx-Family_1-_4-Unnamed_5; 12859_2017_1671_MOESM4_ESM.xlsx-Family_5-_9-Unnamed_6; 12859_2017_Article_1671.nxml--9_families
Caption: genotypes of nine families consisting of 52 individuals. Four families (#1, #2, #3, and #**4**)  Typing results from family data. (XLSX 31 kb)

Paper: PMC5427585
